Source: Rummagene, which extracts columns of genes from supplementary tables. Genes are given as human symbols even where the study used another organism, and not in the table's order.

Genes (18): IGFBP3 CCL1 GDNF IL13 IL3 BDNF IGFBP1 IL10 IL4 EGF FGF9 IGFBP4 FGF4 IL5 IL6 FGF6 IL7 HGF
Column: fnagi-09-00281.nxml--Name
Caption: Table **1**  Senescence-associated secretory phenotype of ABC–3TC–RTV-treated human astrocytesAngiogeninBDNFEGFEotaxin-1Eotaxin-2Eotaxin-3FGF-4FGF-6FGF-9FractalkineGCP-2G-CSFGDNFGM-CSFGROGRO alphaHGFI-309IGF-1IGFBP-1IGFBP-2IGFBP-3IGFBP-4IL-1 alphaIL-1 betaIL-10IL-12 p40/p70IL-13IL-16IL-3IL-4IL-5IL-6IL-7

Paper: PMC5581874
